Gene lists read by software from the paper's tables and supplementary files (Rummagene). Names were converted to human gene symbols, whatever the organism studied; row order is not kept.

Genes (21): AMIGO2, GPX2, PRKAR2B, DHRS2, CD24, S100A4, EPCAM, CYP1A1, AMACR, SPP1, APOBEC3G, UGT3A1, RTP3, SLC2A12, S100A8, GLS, CYBA, TUBG1, CDHR5, CXCL13, HNF4A
Column: 1476-4598-8-64-S6.xls-Sheet1-Unnamed_1
Caption: were up-regulated and 1,121 genes were down-regulated (Additional file 2). In L-JNK1 HCC samples, 1**6**  Additional file 6List of genes that are oppositely expressed between H- and L-JNK1 HCCs relative to their noncancerous liver tissues, respectively;  Click here for file

Genes (437): PLVAP, NTN3, KCNT2, C21orf91, NR0B2, CCDC3, RNF213, CD163, ARL4C, APOBEC3G, BASP1, ALG6, NECTIN2, FIRRM, AKR1B10, CFTR, EGR1, PAN3, ENO3, CCDC170, PCDH9, ITGBL1, SBSPON, IL7R, C1QTNF1, CORO1A, REG1A, SPOCK1, HSD17B2, MS4A6A, LGALS8, PLEKHA2, ALB, RGS5, IFI6, IFIT1, HAMP, CCDC34, CYBRD1, RASGRP1, XCL2, WNT5A, GZMA, FGL2, PDGFRA, CD5L, FCGR2B, GLS2, CCNB1, KLHDC9, PPBP, CRHBP, PRAMEF1, RNF125, KRT222, LGR5, UGCG, TSPAN7, HCLS1, ARHGAP15, ALG9, ANGPTL6, TRA, IGF2, FOS, FGFR2, ATP6V1A, FH, CXCL12, OIT3, TNXB, CYP39A1, FCN2, LEPR, GGT1, CDH19, IL1RAP, UBXN10, PAMR1, C7, DCDC2, DEFB132, CYFIP2, CXCL8, TUBG1, RSPO3, GZMK, DYNC1I1, SLC25A18, ABI3BP, TNFAIP8, PLEKHF1, CALHM6, MRAP2, NPM2, FOXP2, COL6A2, FNIP2, IGFBP3, FREM2, SLC3A1, ACACB, PRF1, GUCA2B, MAP3K5, CSRP2, SATB1, PTGER4, RAB31, CLRN3, CFHR4, ZFPM2, CD24, RIGI, PRKAR2B, CLEC4M, ANKRD29, FZD7, SRPX, EIF4E3, MET, CLTRN, COL5A3, PRIM1, COX7B2, HGFAC, KCNN2, TNFSF13B, MT1M, LARP1, ZNF331, CENPW, S100A4, VSIG4, KCNJ16, FXYD2, SLC29A1, CYP1A2, PARP8, HNF4A, RBMS3, TDO2, C1QTNF3, AMIGO2, PRG4, CYP1A1, CFLAR, SLC5A6, PRAMEF10, ELOVL2, CNOT2, ISX, DDR2, GLUL, UST, TSPAN5, CXCR4, ALKAL2, PDE7B, NPY1R, C9, CD300A, EXT1, ID2, PWWP3B, GLDC, PRKAR1A, DIAPH3, PLPP5, MAGEA6, SLCO1B3, GUCY1A1, RPL14, ETS1, CLIP4, RAPH1, FABP4, IL10RA, KLRB1, SLAMF7, CD48, TMEM45A, EHF, SLC2A12, IQCH, DKK3, CEP15, ACTN2, MAGEA12, BGN, IL13RA2, SLC35E1, FBLN5, PTGIS, LAMA3, RCN1, SLC13A3, CAP2, GSPT2, IL2RB, OGDH, ITGA9, VNN1, COLEC11, EPCAM, IL23A, OLFML3, CHST4, DOCK8, XCL1, CRISPLD2, HAL, TFPI, MBNL2, NFKBIZ, CD52, PTPRC, CLDN15, AURKA, SMARCE1, LUM, COTL1, SH3GL3, CRP, TSPAN8, MASP1, LAPTM4B, CXCL13, KLRF1, SULF2, NNMT, JCHAIN, CCL5, LPA, KLRK1, COL3A1, ASPN, ADAMTS5, SPP1, ASPSCR1, P4HA2, LRRC59, ANK3, OSBPL9, PLGLB2, FAM3B, CXCL9, TRPM8, CLEC4G, TAT, MAML2, SACK1D, RNF145, UGT3A1, HP, CCL19, FCN3, RGS2, ARAP2, PPP1R3C, CYP26A1, INMT, S100A8, RAC2, AJUBA, CXCL11, IRX3, THBS4, FYB1, COL15A1, ANTXR2, CNDP1, CXCL2, CD86, PPP3CA, CELF2, FOSB, WIPF1, NAMPT, KCNU1, GPC6, LMOD1, HSP90AB1, PRNP, KCNB1, SLC25A47, ADAMTS13, NLN, DUSP3, ERI3, EPB41L4A, PDE4DIP, CCL15, CTNNA2, PLAC8, SYNPO2, NR3C2, SERPINE2, COL14A1, DPT, SGCE, CYBA, RNF43, ACLY, FEZ1, THRSP, CTBP2, DKK1, MARCO, RNF14, HSD17B14, ANGPTL1, DPYD, EHD3, ADRA1A, GPX2, ALDOB, HSPB8, EOMES, IP6K3, RIPOR3, RTP3, HGF, MFAP4, REG3A, FXYD1, BCL11B, CTHRC1, HAO2, CFP, IGL, ITK, FGF2, APTX, ID4, OPN3, ATF5, FGF14, ODAM, KMO, FAM149A, CYP3A7, CIART, VIPR1, HPGD, ACVR1C, ZG16, POC1A, TACSTD2, CFHR3, CD69, TARP, FIGN, CYP2B6, ALDH3A1, CNTN3, IKZF1, ASPM, CHST6, CLDN10, CD2, DHRS2, PLGLB1, LHX2, AMACR, STEAP4, MBNL1, NRAS, SKAP1, SSX2IP, HRCT1, UCHL1, BEX1, ITGA6, AKR1D1, NRCAM, GPM6A, RORA, MAGEA3, PTPRG, CASP1, CCL21, SDS, CSAG2, MXRA5, SLA, ISG15, SAMD5, MYO10, IFI27, CYTIP, SPART, SLCO4C1, CDHR2, LY6E, GSTM4, CXCL14, GEM, LCK, DCN, WDR72, PGLYRP2, MRPS23, PLCXD3, CDK13, PTGDS, CDHR5, RGCC, CD8A, SQLE, HMOX1, GLS, MS4A1, VCAM1, ASS1, LYVE1, CLEC1B, TNFSF8, CCL4, ECM1, TBCE, STIP1, ADH1B, CD160, AEBP1, APOF, PID1, ANXA13, LIFR, RGS1, EPHA3, HLA-C, CNTNAP2, PRDM1, RRM2, TPST1, PRDM4
Column: 1476-4598-8-64-S3.xls-Sheet1-PAGE4
Caption: L-JNK1 HCC samples, 164 genes were up-regulated and 411 genes were down-regulated (Additional file **3**)  Additional file 3Differentially expressed genes between L-JNK1 HCC and the case-matched noncancerous liver tissues;  Click here for file

Genes (26): ASPM, COX7B2, CAP2, MAGEA3, RRM2, CCDC34, SQLE, AJUBA, RGCC, MAGEA12, CTHRC1, AKR1B10, TSPAN5, WNT5A, IRX3, P4HA2, PRIM1, SACK1D, CENPW, LAPTM4B, DKK1, CCNB1, MAGEA6, CEP15, AURKA, REG1A
Column: 1476-4598-8-64-S4.xls-Sheet1-Unnamed_1
Caption: were up-regulated and 1,121 genes were down-regulated (Additional file 2). In L-JNK1 HCC samples, 16**4**  Additional file 4Commonly up-regulated genes between H- and L-JNK1 HCCs;  Click here for file

Genes (1262): PFKFB4, MASP2, B3GNT5, C9, CENPK, IVD, FAS, LIFR, PFKP, ADGRV1, RHOB, DCN, ARHGEF26, CCL14, TMOD1, KRT17, CLDN2, CLRN3, ANKLE2, RUMY4, ALDOA, F2, ALDH5A1, ALB, C2, IL17RB, TTPA, MST1, RHNO1, ADH1A, CTSO, PIK3AP1, CD302, FOSB, MT1H, GTSF1, NR1I2, AKR1D1, PEBP1, CYP26A1, APOC1, CYP4F3, NUSAP1, AADAT, SRI, VRK1, BCO2, HLF, PBLD, ELF3, GLT1D1, IRX3, ACSM5, KMO, WNT5A, PRC1, AADAC, FXYD1, ID2, MUC1, UGT1A6, CA12, CRABP2, PON1, CDCA5, TMEM163, GPX3, CSE1L, CUX2, MT1M, DNAJC12, EVA1A, PLPP3, F5, MCM3, GCNT3, ACOX1, SLC6A6, MCM2, ATOH8, DNAJC6, DNAJC16, ENO3, TMEM176A, SLC25A42, ASPM, SELENOW, AMT, GSDME, PHLDA2, TGFBR3, IQGAP2, ETNPPL, C4BPA, NTS, CTSC, APOA5, SLC39A5, RGN, ESRP1, CDCA8, TTC36, SLC39A4, APOC3, SINHCAF, MMACHC, DLK1, C19orf33, COXFA4L2, G0S2, FAM13A, C7, CSAD, AOX1, A1CF, SULT1A3, FAM20A, RNASE1, SPTBN1, FBXO32, PNPO, CETP, SPINK1, DBNDD2, PLG, ITGB6, SEC14L2, C1RL, CPB2, EHHADH, MMP12, CHN2, C6, SORT1, ZNF581, MBL2, RIPOR3, SLC44A1, IGSF3, RCL1, CYBA, SPINT2, CEP55, ATP1B3, PALM2AKAP2, SRD5A1, CDCA2, CD14, SPDL1, DEPDC7, BIRC5, MN1, MAFF, CISH, CTH, TMEM192, LFNG, DDR1, CCL21, CLEC3B, SLC7A2, MOGAT1, APOA1, CYP4F11, FLVCR1, JCHAIN, HAGH, FMO5, EPCAM, CP, TMT1B, PAH, HPN, KLKB1, CYP1A1, ST3GAL6, ANXA2, C3, TM6SF2, BLM, AS3MT, CFB, MUC13, LIME1, GCKR, UGP2, CKAP2L, PRODH2, COBL, FXYD6, MAGEC2, SERPINF2, RUNDC3B, MDK, STMN1, TNNT1, HCAR3, LPCAT1, NDRG2, SERPINA1, TM4SF1, GPLD1, FXYD3, ADAMTSL3, VIL1, LOXL4, ZG16, MAPRE1, BPIFB1, RWDD3, SERPINA6, MAGEA12, RAD1, RACGAP1, SHMT1, CENPA, KPNA2, MCEE, F13A1, ENO1, CKS1B, MMUT, ASRGL1, COL11A1, FGGY, PLP2, GULP1, MME, HILPDA, TOX3, TNFRSF21, AIG1, ALDH1A1, ARSD, MSMB, PPP2R1B, CYP27A1, HS2ST1, BOLA2, F13B, SHCBP1, CFH, IGF2BP2, PER1, PKIB, ADGRA3, ABCB4, PLXNA1, PLA1A, PTGIS, SAE1, N4BP2L1, KDM8, CYP2C8, MYBL2, CD4, RAD51AP1, IDNK, MRS2, GRHPR, FABP1, MMAA, NUDT6, VIPR1, FZD6, ZNF468, PIGR, BPIFA1, CHEK1, EXPH5, HELLS, PCK2, DHRS9, MKI67, NR1I3, ALDH1L1, CD109, CXCL5, ITIH1, ADNP, NUDCD1, CLIC1, MCM10, BTD, CKS2, AJUBA, ABCC2, RAB17, FABP5, GNMT, SYNPO2, TET1, MT1X, EPHX2, DHRS1, AGT, CLEC4M, PALMD, CHDH, ACADS, LEAP2, NPTX2, HK2, NUP37, GPRC5A, UHRF1, ART4, CCNB2, TFR2, ABCG8, GSPT2, SERPIND1, SDR16C5, LPA, KLF15, ECT2, F11, NADK2, PFKM, SLC38A3, BCAT1, RUSC1, LDHD, WDR72, GPR160, BHMT, GCH1, DTL, HABP2, HAO2, SEC16B, PON3, CDHR5, SLC39A14, RPS5, FOXM1, CPEB3, PTBP3, ACADL, LECT2, ANK3, SLC1A2, ACAA1, AKR7A3, AKR1C4, SAA4, INMT, SLC41A2, SEC14L4, PLA2G12B, MS4A6A, CYP2C18, TTC39C, BUB1, CYP2C19, PLA2G2A, EPHX1, BRCA2, ABCB11, S100A4, CPS1, ANG, YWHAZ, PRKAR2B, TFF1, RIDA, TMC5, C8A, CYP8B1, SAT2, KLF5, MMP7, ABCC1, ACADSB, PDGFRA, STAP2, PCLAF, SLC7A11, DST, CDC37L1, PKLR, TACC3, CYFIP2, SACK1D, INAVA, KIF4A, SERPINA10, WDR54, S100A9, HJV, ABCA8, ORM2, APOC2, RMI2, PDE11A, MT1F, CXCL17, GALNT7, PLAU, ACAA2, A2M, RORC, ASAH2B, AHSG, CSTB, GSTA2, NNMT, MAT1A, RFC5, DCAF13, FCAMR, PROC, CHST11, MOCOS, FNDC5, RHPN2, TUFT1, DEPDC1B, GLS, SPAG4, C12orf56, SMC4, SLC47A1, HBA2, CYP4V2, BARD1, AURKA, FGA, ALDH4A1, GAS2L3, ECHS1, HMMR, GABARAPL1, DNAJA4, GPM6A, TAF4, FOXQ1, CDC14B, KIF23, BEX2, FADS1, SSTR1, PTPRD, CDS1, ADH1B, KIF14, GPD1L, LAMC2, SLC37A4, ASS1, AGMAT, FUOM, BABAM2, CAP2, UBE2N, RBMS3, SLC4A4, MRC1, MFAP3L, PEMT, PLGLB1, MFSD2A, PROX1, CCDC34, CCDC3, TFRC, ABHD2, SLC10A1, SYNE4, PAFAH1B3, INSIG1, LRP12, STEAP4, NEK2, SLC16A2, TMEM200A, PFKFB1, DHTKD1, TOP2A, GPX7, PPP1R1A, PPP1R3B, FAM110C, PEG10, GC, ALCAM, ANGPTL1, SELENBP1, GPX2, PLGLB2, ECM1, KRT23, PTGFRN, CDKN2C, DNM1L, PBK, SLC7A1, GLYATL1, ANXA9, RAMP3, SIAH1, C1QTNF1, SLC9B2, AREG, RBP4, VNN1, IGFBP2, LHX2, SULT1A1, CLTRN, CEACAM5, CCL19, TMT1A, KIF15, ACAT1, ADRB2, PIGU, C1orf115, ADAM9, MELK, C1S, DKK1, ZWINT, ALDH3A2, NSD2, RTP3, KIF20A, ACO1, SMOC1, ENTPD5, ASPH, AMDHD1, SCGB3A1, SLC27A5, CENPL, OIT3, C4B, PDE7B, ASB13, SLC9D1, AMACR, GJB6, CCL20, BHMT2, NRM, DEPDC1, BCKDHB, IGF1, ACACB, SLC6A12, CFI, APOE, AGTR1, PLEKHF2, IGFALS, ABAT, GK, S100A2, MCM4, EGR1, HMGA1, TMPRSS6, FAM171B, PZP, SEMA3C, DUSP9, CFHR5, CPN1, ACOX2, ASGR1, ARHGEF3, RNF125, OIP5, CDCA4, SLC35D1, ASPA, HNRNPAB, CAVIN2, DMKN, FMO2, TMEM37, MIS18A, KNG1, OTC, FBLIM1, SOCS2, ABCG2, GPAM, CYREN, YBX3, TKFC, UGT1A3, ANXA10, TEK, B3GALNT1, SLC16A3, SLC75A1, MAPK13, SSX1, ABHD14B, OLFML3, NUDT1, STARD5, CYP2D6, APOC4, FCN2, STX3, BTG3, LOXL2, MAOB, SLC2A12, BBOX1, AASS, PRG4, NREP, ANKRD27, HDAC11, MBNL2, PROS1, RPL39L, HGFAC, SLC22A1, ZDHHC13, ABCA9, KHK, SQLE, TRPM8, CYP3A5, ADH6, PCTP, HGD, HGF, GSTZ1, SRD5A2, STEAP3, MCM7, KBTBD11, ZNF385B, BBOF1, ZC2HC1A, SULT2A1, FBP1, ALKAL2, HOMER1, C4A, SERPINA7, MTTP, SERPINA5, ASNS, PC, TAT, ALDH1B1, MAP7D2, SLC13A5, LEPR, FTCD, GPSM2, CYP2J2, SLCO1B3, HYAL1, CES1, PDZD2, CLU, FANCD2, ALDH8A1, FAHD2A, DIO1, PHACTR3, VCAN, LBP, ACAD11, CYP1A2, PRIM1, PRTFDC1, TMEM165, PAG1, NFIA, GOT1, CEP15, KIF11, ADRA1A, DBF4, MLF1, HEY1, HRG, F8, ERP27, UPB1, ACBD4, FANCI, SLC30A10, CA9, SERPINB5, RAE1, DAO, BMAL2, PFN2, GPD2, ABCC6, CDC20, SLC17A4, ATP11C, TFF3, FDX1, APOH, KCNMB4, ATAD2, ARG1, AGR3, ST6GAL1, PHYH, CDH11, CCNE2, BUB1B, CENPU, DCXR, DMGDH, ANLN, PPID, CYP2B6, GHR, GPD1, CCNA2, EDIL3, PLEC, UGT2B28, ABCA6, HSD17B6, LY6D, POLE2, LOX, LTO1, HMGA2, CCT5, PTTG1, CES2, LAPTM4B, AFM, DHRS2, S100A10, PRDX6, CXCL12, MMP11, NR0B2, CHML, GMNN, NUP155, NEB, AMIGO2, FREM2, F7, SLC22A15, AGXT2, SOX4, HP, SERPING1, HBB, CRYL1, ZNF827, TUSC3, XPNPEP2, CNGA1, RELN, OAF, ZC3HAV1L, SLC52A2, GRAMD1C, GLDC, GLYCTK, SSX4, A1BG, CASP2, PGLYRP2, TMEM47, ACSM2A, FCN3, EMP1, CEACAM6, FEZ1, WFDC2, CYP2E1, CDH19, STC2, SLC16A10, ITIH3, ACOT12, REEP6, CYP4A11, SLC22A7, C11orf71, AR, GJA1, ENY2, ASPN, OLFM4, PROZ, ECHDC3, HPD, NCAPH, CBR4, CFHR2, DNASE1L3, IDO2, RARRES2, CIDEB, RUNX1, FAM149A, HPSE, NUDT4, FGG, CYP26B1, GINS1, C8G, ITGA9, SORL1, SPP2, TNIK, SLC6A8, UBE2S, PTPRB, DGAT2, MOGAT2, APOB, TUBG1, GOLM1, ALDH6A1, SDS, DUT, ESR1, EGLN3, ABCG1, GBA3, EDNRB, KCNN2, TPX2, ACSM2B, ABCB1, MAN1C1, SLC31A1, HAAO, ZBTB16, G6PC1, ASF1B, KDELR3, SAR1B, HAMP, GLDN, ALDOB, CYP7B1, TMEM176B, MAD2L1, ST6GALNAC1, SGO2, UGT3A1, LCAT, AMBP, GLUD1, SLC25A47, CLYBL, AHNAK2, CDCA3, TAGLN2, PPP1R9A, CPED1, SPC25, SYT13, COL18A1, GYS2, IGFBP1, UBE2Q2, CENPW, CMBL, C8B, CGNL1, MPDZ, PPARGC1A, AGR2, CLEC1B, NEU4, CKAP5, UBA2, GATM, UGT2B4, MAL2, NUDT7, P4HA2, HMGCL, CPT2, AKR1B1, NETO2, MT1G, SNRPD2, NDRG1, TRIP13, FOLH1, CXCL2, PANK1, CFP, FIGNL1, AQP9, FMO3, DEFB1, CXCL14, COXFA4L3, CCL16, MAGEA6, CCNE1, KIF2A, MACROD1, HOPX, SUCNR1, CXCL8, SIAE, SLC1A1, HOGA1, SLC6A1, SCRN1, FAM217B, JPT1, GPT2, ANGPTL3, IL1RAP, FGD6, PAIP2B, SORD, GNE, RAB22A, SLC17A2, SNX13, PFDN4, MTHFD2, MIA3, BDH1, MSH2, PID1, S100A8, LRRC1, CFHR3, NCAPG, TMEM147, XAGE1B, CA2, HSD3B7, AQP11, MTPN, NELFE, RGCC, UPK1B, E2F8, HNF4A, H2AZ2, H2AX, ZGPAT, ACSL5, SFN, MARCO, SSBP2, APOM, F12, COLEC11, AFP, PRAME, RNASEH2A, TTK, MLIP, ADH1C, ILF2, RSPO3, MTHFD1, SULT1C2, DHODH, ITIH2, SLC1A5, GPC3, CYP4F2, ANGPTL6, ACSL1, PRAP1, NUF2, MLYCD, EZH2, CYP3A4, C1orf116, ITPR3, TSKU, CAT, MUC5B, AZGP1, TMED3, TK1, CDC25A, GDAP1, BKGD, NAT8, RBP5, BAAT, MMP1, RBKS, ECHDC2, UBAP2L, HSD11B1, MCM6, HPX, HJURP, CYP2A7, RNASE4, VTN, DCLRE1B, GADD45G, ATF5, CENPM, CDO1, HPR, CTPS2, AGXT, EIF1AY, PAQR8, RCC2, PAMR1, LAMC1, UBE2T, UGT1A9, XDH, MMP9, HMGCS2, COBLL1, KCNK5, NR3C2, CAPG, GLYAT, NMRK1, ZNF112, ALDH2, SARDH, SLC25A16, NCAPD2, E2F7, ZWILCH, PLSCR4, RFC4, PPARG, FGB, FDCSP, KIF2C, ZBTB20, NDC80, TMPRSS2, PCDH7, C1R, ORM1, ECI2, DDC, CYP2C9, SLC25A15, CNDP1, TTR, MASP1, SAA2, MAGEA3, PCDH9, TUBE1, CTHRC1, ACSL4, ADHFE1, AKR1B10, P3H4, PDK4, SMC2, NAT2, PMEPA1, LGALS3, SLC2A2, BOK, UBE2C, CRHBP, AOPEP, BCHE, EPPK1, FAXDC2, TKT, HAO1, MYRIP, THRSP, GYS1, DTYMK, TDO2, STK39, CDC6, FAH, CYB5A, SERPINA3, MTFR2, LARP1B, SPINT1, PNPLA3, PIGT, MSRA, STC1, ARL14, BDH2, OGDHL, LDHB, RDH16, CYB5D2, CXCL13, CENPE, CD5L, PDP1, TPMT, ZFAND5, GCDH, CFHR4, CLEC4G, FLRT3, RAN, KCNJ8, FOS, APOBEC3B, REG1A, FYB2, MTARC2, APOA2, UPP2, FYN, CD160, S100A6, KIF18A, CD24, F9, GJC1, NEBL, PAPSS2, LYVE1, RRM2, TMEM53, IL20RA, C4BPB, LIPC, SLC51A, ENAH, HBA1, DLGAP5, MCTP1, APCS, MPZL2, TNXB, ZNF260, SLC46A3, CYP2A6, RETREG1, FEN1, SLC38A4, CENPN, FMO4, KRT19, MEP1A, LRG1, PCLO, G2E3, SLC25A18, SLC27A2, MT1HL1, RFC3, CDKN3, ACMSD, PKM, ABCG5, TF, CYP39A1, SULT1A2, PIPOX, FGL1, SLCO1B1, SRPX, ZNF473, GAMT, RAB34, HMGB2, ASGR2, CYP3A7, RNFT2, PTHLH, CBS, ADGRG7, BGN, CKAP2, NT5DC2, ITIH4, UGT1A1, IER3, ENPEP, ETFDH, OPN3, SLC38A1, ANPEP, AGO2, ELOVL7, CCNB1, IGF2BP3, SOCS5, SKAP1, TRIM59, FBLN5, TYMS, UGT2B15, CLIC3, RIT1, MAGEB2, ADI1, APOF, CENPF, LAMB1, SPRYD4, RMDN2, SALL4, COX7B2, H2AZ1, ABHD6, ITGA2, WNK3, LDB2, ROBO1, ECM2, SERPINA4, CYP3A43, NHSL3, CDHR2, SERPINC1, SLCO2B1, GTSE1, STMN3, GREM2, S100A11, SNRPB, EXOC3L4, CMTM7, SORBS2, ETNK2, PTGR1, TSPAN5, CDC7, PCK1, SLC2A1, ACSM3, DPYS, NQO1, COL1A2, ORC6, SPP1, FETUB, SELENOP, TRPC1, SLC39A10, ZNF146, LY6K, CRP, ADH4, PLEK2, STEAP2, CPN2, GLS2, MCM5
Column: 1476-4598-8-64-S2.xls-Sheet1-S100P
Caption: ratio between HCC and ANC samples were selected for further analysis. A list of 1,8**2**  Additional file 2Differentially expressed genes between H-JNK1 HCC and the case-matched noncancerous liver tissues;  Click here for file

Genes (20): CFHR3, C9, NUSAP1, FCN3, CCNB1, CFHR4, UBE2T, AURKA, UBE2S, HAMP, RRM2, SLCO1B3, OIT3, AKR1D1, SACK1D, CNDP1, CENPU, C7, ECT2, SQLE
Column: 1476-4598-8-64.nxml--Gene
Caption: with some of these earlier reports. To simplify such comparison, we arbitrarily selected the **3**  Overlapping of H-JNK1 signature genes with other types of HCCsGenesCYP2D6GYS2F9CFHR5NAT2ADH1BSPP2LECT2SLC22A1SLC27A5BAATFMO3RTP3ACSM2BCYP8B1AFMCYP2C9CYP2E1PCK1OTCHSD17B6GLYATCYP2C8ADH4AQP9SERPINC1SLC10A1HSD11B1CYP3A4HPD

Genes (28): PEG10, SPP1, SOX4, AMIGO2, CD24, KRT19, TMED3, AGR2, AFP, IER3, PLAC8, IGFBP3, INAVA, BASP1, HMGA2, UBE2C, EGLN3, SPINK1, S100A4, PRKAR2B, GALNT7, S100A9, CCL20, S100A8, CXCL13, NTS, S100P, NEBL
Column: 1476-4598-8-64.nxml--Up_inH-JNK_L-JNK

Genes (30): HPD, F9, GLYAT, SPP2, OTC, CYP2D6, SLC22A1, CYP2C8, ACSM2B, CYP2E1, PCK1, SLC10A1, HSD11B1, RTP3, AQP9, CYP2C9, HSD17B6, LECT2, CFHR5, CYP8B1, FMO3, SERPINC1, CYP3A4, NAT2, SLC27A5, ADH1B, GYS2, ADH4, AFM, BAAT
Column: 1476-4598-8-64.nxml--HBHCC

Genes (1355): SERF1A, TMT1B, CYP3A7, RAMP1, ALKBH7, TUBE1, KNG1, TMEM200A, ANG, DCXR, PGM2L1, SLC22A1, ABCC2, PARVB, RWDD3, COXFA4L3, FUS, ADPRM, ACOX1, ALDH1L1, PLAU, MAD1L1, HLA-DRB4, PTGER4, DSG1, PCCB, ANKRD29, C6, TAS2R14, RASAL2, TOM1L1, DGAT2, CPED1, C4BPB, PRAME, PLIN5, A1CF, IGFBP5, RAC2, DNASE1L3, PMEPA1, ABCG8, AGR2, ZIC1, KALRN, ACOX2, PXMP2, CRLS1, CADM1, UPB1, F13B, AKR1C1, WFDC2, SFXN3, ACMSD, PLTP, MTPN, IRF6, PLAUR, CFHR3, SLC6A8, AGMAT, SULT2A1, SIAH2, CHST11, MX2, CTNNA2, BCL11B, TXNIP, S100A4, CES2, ECHDC3, METAP2, RPS4Y1, COL18A1, GCDH, MSI2, SAE1, CLSTN1, ATF5, SCRN2, UBE2H, MUC5B, EXT1, THRSP, HRG, APOF, EPB41L2, CFI, GPC3, CYP4F3, BLVRA, IER3, PBLD, AKR1C4, FRAS1, CUX1, RPL31, CEP55, SLC38A1, ABCA8, S100A11, PROSER1, CXCL17, KCNT2, CDH11, CYP1A2, B3GNT5, F13A1, SRD5A1, TACSTD2, SNAI2, GZMB, RCL1, SLC16A3, EZR, NCAPD2, IQGAP1, TMEM87B, MYBL2, CCNA2, CEACAM6, OAF, DNAJA4, PAFAH1B3, MCM4, ECHDC2, CYP3A5, BAAT, APOC1, CCS, KIF20A, SLC2A2, CYP2A7, SPRYD4, DCAF6, SULT1A3, MTMR2, PDK2, THNSL1, GLS2, SRD5A2, HLA-DQA1, RNF43, MMD, N4BP2L1, PLEKHA2, CDC25A, IFI16, ASPH, PPARA, TMF1, UBE2C, PANK1, UBE2E3, MOGAT2, FLRT3, NPTN, PLCB1, SLCO4C1, TMEM205, CYP2J2, NFKBIZ, MYBL1, ISX, UGT2B28, DHRS12, HCAR3, GLDN, SORBS2, HAO2, ESR1, TNNT1, FAM149A, PDK4, MTTP, LYPLAL1, ACSL5, VTN, SORD, ATF7IP2, SERPINE2, PTTG1, AMT, CLDN2, ONECUT2, FGFR2, CCDC170, MCM3, BUB1, CD86, GRB10, FGL1, POLE2, TNFSF13B, APOOL, KLKB1, ASNS, AKR7A3, SLC25A36, AKR1D1, ATRN, ESPN, PNPO, TLR2, TYMS, DUSP9, BPIFA1, ACADSB, CENPK, PCYT1B, CDC6, PLPP3, ST6GAL1, ADH6, DHTKD1, MAP7D2, SLC27A2, DUSP1, HLA-C, LOX, SLC25A47, SOS2, GAMT, C2, SERPINB5, ACTG1, GJB6, CORO1A, MELK, CFHR5, ALDH2, GTSF1, PHYH, PON3, MAOB, ACSL3, AGR3, SLC16A2, CYP2B6, ASF1B, LCAT, GTSE1, CD38, AQP9, CGNL1, ZNF331, ABCC6, CDC20, ZFAND5, KCNJ8, ARAP2, EHF, RPL22L1, TET1, SDS, IL23A, DMGDH, CALML4, HEY1, PFKFB1, HAL, DDX3Y, AQP11, TM4SF1, ARHGEF2, CA14, SOS1, GSTA2, SLITRK6, DCAF11, HSD11B1, ZMYND12, UGCG, AMDHD1, RDH16, NQO2, DCDC2, PFN2, NUDT7, HMGA2, DHRS9, CYP2C18, HLF, SLC1A2, OCEL1, CXCL5, LIPC, MCUB, CCL20, BDH1, RUNX1, BHMT2, MMP9, G2E3, BLVRB, CLEC3B, HPSE, LGALS3, ANKRD17, CXXC5, CLVS1, TCAIM, HAO1, SUGCT, RGS10, CRIP1, SPINT1, CEACAM5, STMN3, LCN2, MRS2, C1orf53, FECH, NAT8, ACSM2B, ECI2, ETS1, CCL14, NETO2, FGFR3, GALNT7, MAL2, AFM, KLF15, PAM, BCAT1, TM6SF2, FAM13A, KBTBD11, GADD45A, HPS3, MMP1, PCLAF, E2F8, FMO3, CYP4F11, ADAM9, SP2, DPP4, ERO1A, SLC17A1, KRT17, CFHR2, TMEM243, NEBL, IFIT1, APOA2, ZNF532, HILPDA, FNBP1L, PEBP1, ASB13, ALDOA, FANCI, EDIL3, FNDC5, TSKU, GPD1, CPS1, MUC1, GNMT, KCNU1, ACAA2, CDS1, EPHX1, GRHL1, MBNL1, ITPR2, SGCE, IL7R, ESRP1, CHST6, HSDL2, CRYM, XAGE1B, FOXM1, AR, LY6E, MCM2, TSLP, LDHB, KAT2B, AIG1, PNPLA3, COXFA4L2, IP6K3, ORC6, RHOB, HMGCS2, FUOM, ALDH3A2, MAP9, HIC2, SEC16B, CYP4F2, ITGB6, ADGRG1, ZNF638, MACROD1, MYLIP, IQCH, ABHD6, CYP3A4, DMD, PRAP1, RNASE4, CENPA, AREG, RCN2, DHRS2, KRT23, CENPU, UHRF1, LGR5, CD44, HK2, CTH, TNFRSF21, ATP6V0E2, AZGP1, ALDH1A1, ABCG5, CD24, RUNX2, UGT1A9, DISP1, AKR1B1, TIMP2, BKGD, H4C3, RCAN1, LPCAT1, TMEM100, MSMB, IGF2BP2, GNE, PEG10, CDHR5, FXYD5, FCAMR, SLC39A4, CPSF6, C18orf54, STK35, ACADL, AADAC, IGFBP1, FAM171B, DEPDC7, PRKAR2B, ALDH5A1, ZNF587, ACVR2B, VOPP1, FAR1, DKK1, CENPF, CPN2, MAD2L1, PRTFDC1, SLC67A1, SOBP, COQ10A, MFSD2A, AZIN1, GINS1, PCDH20, GPR107, IL32, FIGN, MASP2, SGO2, HYAL1, ANLN, PITPNB, SLPI, TKFC, COPZ2, LRRC1, SLC5A9, TCEA2, GSTM4, MTHFD1, RELN, ITIH3, ADSS2, SULT1A1, F11, SERPINA10, HSD17B14, ACSM1, NPTX2, MAN1C1, STX6, ADNP, GAS2L3, TMSB10, ECT2, SLC6A6, MTFP1, GLYCTK, BTBD3, SLC13A3, DEFB1, LAMP1, DECR2, RAD51AP1, CMTM4, APOC3, CMBL, HPR, APOBEC3G, ADHFE1, SLCO1B1, RUNDC3B, CYB5D2, PFKFB3, IGF2, PIR, PLAGL1, CCL16, ALDOB, LAMC1, C9orf72, PPP1R14B, DHCR7, UGT3A1, CDKN3, APOB, CES1, RRM2, PLXNC1, VAMP7, SPP1, C19orf33, SLC75A1, HTR2B, GLYAT, TCP10L, NDE1, TMT1A, NT5DC2, PLA1A, CASD1, HNRNPA3, ALAD, XDH, HAAO, ASMTL, GYS2, LGALS4, DCAF8, ACSS3, ARG1, KLB, NUSAP1, NABP1, RETREG1, CSRP2, SLC1A5, HADH, RCN1, POSTN, RGN, ETNPPL, ABAT, TRPC1, DPYS, ARL4C, DTL, SERPINA7, TTC39C, GPR160, DIO1, CYP8B1, CBR1, LTO1, ASGR1, SSX1, SLC25A24, BCKDHB, SIRT5, DAO, SELENOW, PCTP, G6PC1, EIF1AY, RHOU, REEP6, SLC9D1, MCM10, DST, APOL3, ZBTB20, KIF18A, RAB26, DUSP6, ITGB8, RPL28, GSTZ1, MNS1, IGF1, SCRN1, VPS37B, SERPINE1, FAM3B, PKM, CYP2A6, DRAM1, MXRA5, KDM5D, DEPDC1B, CDCA5, SLC9B2, PECR, A1BG, CYP4V2, SNX7, TMEM176B, KIF23, DLG1, PAN3, NAT2, RBKS, MAT1A, AOX1, OGDHL, HAUS6, CSTA, DMKN, ZGPAT, PDP1, RIGI, EIF4G3, BACE2, FABP1, LEPR, STRBP, ZMYND8, ZWINT, BIRC5, CRABP2, NNT, CCDC146, PFKFB4, ACSM3, SELENBP1, H2AX, TRIM55, CRIPTO, TNFAIP8, NCOA5, CAVIN2, FAXDC2, LAMP2, C9, ANKLE2, C1S, SULT1E1, CKAP2L, PAG1, FOLH1, TFF1, ARHGAP35, BUB1B, PDZK1, PPP6R3, CCNE1, PNMA1, CAPZA2, GJB1, SERPINF2, CD109, OSBPL3, ACSM5, BEX4, UGP2, CALU, ECM2, ZNF697, SULT1A2, AASS, APCS, MCTP1, ORM2, SLC7A1, NR1I3, PTGDS, ABCB4, RMI2, PTPRS, ABCA6, HMGN1, PPP3CA, FGB, S100A9, ARPC5L, FCGR1A, C7, DDC, PCDH7, GATM, P3H4, FGF2, POLA1, HMGB2, ACAT1, CYB5A, GBA3, KRT222, PTGFRN, FYN, ETNK2, DLK1, GREM1, UCHL1, COL1A1, CYP7A1, PRODH2, ABHD14B, HIBADH, RIT1, CEP78, KIF4A, REG3A, SAT2, C1QTNF3, CXCL8, C11orf71, PPP1R9A, GATA3, IVNS1ABP, RND2, C4BPA, SEPSECS, AQP3, TACC3, LFNG, ATP11C, SRI, MPDZ, COL1A2, MAP3K13, CAMSAP2, CYP1A1, SLC46A3, GC, SLC2A12, PROS1, CUL3, GADD45G, EGLN3, PLA2G12B, GULP1, ITGAV, SLC38A4, NHSL1, AFP, PSPH, LOXL4, PLEKHF1, CFAP68, TMEM259, BTD, HSD17B8, PDE4DIP, CDCA3, PMAIP1, PWWP2A, CUX2, HPX, CYP3A43, FABP4, DHRS1, FEN1, LRP12, GOLM1, PAH, SLC39A5, RAB34, HPD, CENPM, COBLL1, EHHADH, NNMT, CYP2D6, APOE, MAGEC2, ZNF124, PLAC8, WNK3, TOP2A, RGS2, TMEM41A, MIA3, E2F7, MTF2, ACBD4, APOA5, PKIB, TFPI, TAF4, AGT, EMP3, KLHDC9, COL3A1, CYP2C9, CA9, PLCG2, FGGY, KIF14, SC5D, CYP4A11, SLC47A1, TNIK, ZNF385B, CAT, SLCO2B1, TUBA4A, MGAT4A, INAVA, ELOVL7, SERPINC1, CRADD, EPCAM, SLC51A, SH3GL3, MST1, S100A2, BOK, PBX3, SENP6, YBX3, CSAD, CYP2E1, TMEM65, RORC, CFHR4, ATOX1, C8B, ZDHHC4, KIF2C, C21orf91, SEPHS1, SHMT1, GCNT3, RAP1GAP, CYP26B1, GPT2, BCL2A1, LEAP2, MCEE, SLC2A1, APOM, ALDH8A1, UGT1A3, PDE11A, MME, CXCL13, GCKR, TENT2, PGRMC1, ALCAM, TTPA, HGD, ACOT12, SEC14L2, CLGN, HAGH, CKAP4, FMO4, DEPDC1, TM7SF2, NQO1, WSB1, ITIH4, TRMT13, CYP2C8, NT5DC1, PALMD, SSX2IP, NR1I2, PFKP, FGF14, PRDX6, SLC6A12, PAGE4, MYOF, TMC6, ACTN4, ATP2B1, IGF2BP3, GSTP1, GPD1L, MRAP2, ANXA10, RPL14, USP31, INHBE, SAA4, ZC3HAV1L, B3GALNT1, FMO5, TMEM53, CXCL9, TRAF5, FOXQ1, SEMA3C, ADH1C, GRHPR, PRAMEF10, SOX4, TMC5, NREP, APOA1, LCK, INSIG1, APOC2, SIMC1, HJURP, LHPP, TTR, STK39, SFN, CLIC1, SERPING1, JADE2, GSTM1, PLP2, F7, ACO1, HOMER1, SHCBP1, CAPN5, RTP3, KCNB1, FAHD2A, BMAL2, ASAH2B, UST, KRT19, SLC17A4, AHSG, SYTL4, PLOD2, LDHD, RCC2, ITPR3, PBK, ALAS1, FAS, MASP1, GOLGA8A, SIRT3, CHML, ERP27, ZNF827, CERS6, ALDH1B1, KRT7, ZNF483, KRAS, LUC7L3, SLC17A2, BPIFB1, CBS, FBXO31, ABHD17C, TCF12, F12, AMACR, UBE2S, MMP11, OTC, SERPINA6, BASP1, MDK, SBSPON, TBX3, TMEM165, FBP1, UBE2T, KDELR3, DSG2, AKR1C2, ANXA3, ABCB11, MCM6, NDUFAF1, GPRC5A, HSD17B6, NCK2, EPOR, ABCC1, MTHFD2, ATP2C1, ASPM, DCUN1D2, MMP7, HMGA1, DLGAP5, UPK1B, GPAM, UGT1A1, PCK2, F5, PAQR8, JPT1, ELOVL2, SPINK1, ACAA1, MEP1A, RUMY4, XPNPEP2, AHNAK2, PLEKHB2, COTL1, MICB, TAT, TPBG, RGS5, PCLO, CIDEB, ST6GALNAC1, MAPK13, ALDH6A1, BHMT, MYRIP, CNGA1, HNF4A, GUCA2B, KHK, ADH4, SDHC, OSGIN1, ADH1A, CNOT2, TMEM47, IL17RB, ACAD11, NTS, TOB1, TRIM59, GCAT, USP34, ETFDH, SELENOP, EPHX2, AMIGO2, HOGA1, BPHL, PROC, ICA1, NR1H4, XYLB, ATAD2, HBB, PRNP, H2BC21, RIDA, LAMB1, IL20RA, ITIH1, OSBPL10, NFIA, FTCD, F9, DEFB132, HMGCL, SLC39A10, CSE1L, ADI1, CIT, ALB, JAKMIP2, P4HA1, ARHGEF26, ELF3, PHLDA2, LIME1, GLYATL1, ODAM, FXYD2, DDR1, SLC39A8, CMTM3, SULT1B1, CRP, NUF2, RBP5, GART, TASOR2, THOC2, MUC13, CXCL11, COL11A1, SLC39A14, PLXNA1, TMEM176A, TRIP13, CD36, MKI67, ZNF618, BARD1, MACROH2A1, CA12, UBXN10, HELLS, MARCKS, UBR5, NEDD4, SLC1A1, BABAM2, PGAP4, SUOX, NDRG2, CYBA, ABI2, CHN2, ALDH3A1, ZC2HC1A, PAK3, PLG, IFNGR2, NAA40, SERPINH1, IER5L, GLS, CYP39A1, HJV, PTPRC, ZG16, PRAMEF1, SCGB3A1, SLAMF8, VNN1, FBLN1, CCNE2, HOPX, CLDN15, AGO2, SH3BGRL2, G6PD, ABCB1, HINT2, STARD10, SPP2, ETNK1, SLC44A1, GADD45B, ANAPC5, FETUB, LAMC2, S100A8, KIF11, NEK2, SLC10A1, ALDH4A1, VPS35, TTK, GSTM2, PCK1, NPM2, SLC37A4, TPX2, SULT1C2, SERPINF1, PARP8, GSTO1, SLC20A1, CRYL1, NUDT6, LY6K, PTBP3, PROZ, NCAPG, GYS1, E2F3, SLC22A7, DBNDD2, KIF15, LIMK2, AGXT, OLFM4, TFRC, VIL1, S100A14, SLC27A5, CLYBL, FH, SLC7A9, LCOR, SLC2A3, TUSC3, FUT8, ZMYM2, FGG, VCAN, RAB31, STX3, GPLD1, ASS1, APOH, CLIC3, TTC36, SLC38A3, ADH1B, SPARCL1, SERPIND1, ATP1B3, KCNMB4, PPP1R3B, RASGRP1, CMTM7, BLM, EMCN, AURKA, IFI44L, PTHLH, LECT2, ACSL6, SALL4, CCNB1, FRMD3, IVD, SLC16A10, F2, CDCA4, CENPE, RNF145, CHDH, HIF1A, DYNC1I1, HBA2, FDCSP, ST3GAL6, BCHE, TF, GLUL, SMC4, UGT2B15, EXPH5, ORM1, TST, HBA1, SLC6A1, PDXK, UGT2B4, MPND, C8A, CYP27A1, STAG3, MGP, KPNA2, GHR, FXYD3, BBOX1, CPB2, B4GALT5, GRAMD1C, PRC1, CNTNAP2, CTSC, GPC6, MYCL, MSRA, ALDH7A1, MED13L, FARP1, PKLR, SLC25A15, MBL2, MN1, ARL14, CTNNB1, ANKRD22, RASEF, ABCA9, WAPL, APOC4, PIPOX, LMOD1, HABP2, HPGD, PHACTR3, NADK2, MLF1, COL5A2, AGXT2, ACOT13, ABCG2, IDNK, AGTPBP1, CDO1, ACTN1, RNFT2, SOCS3, TFR2, EVA1A, MTARC2, AMBP, S100A6, GPX3, SLC13A5, NUDT19, RARRES2, MAGEB2, ANKRD10, C12orf56, LUM, PPP1R3C, SOX9, PON1, VRK1, CDKN1C, F8, CLU, IGFBP3, SYT13, MMP12, HEPACAM, SDR16C5, PROM1, ENPEP, SSX4, IGL, LACTB, GSDME, PGM1, TMEM45A, RBP4, UGT1A6, FABP5, ACYP2, CLTRN, SERPINA4, ITIH2, MAP3K5, CCL15, NDRG1, CCNB2, ECHS1, NSD2, SINHCAF, ANGPTL3, FGA, TMED3, GPD2, URI1, CALHM6, CASP2, SLC12A2, IYD, GYG1
Column: 1476-4598-8-64-S7.xls-Sheet1-S100P
Caption: the genes in H-JNK1 HCC to the L-JNK1 HCC samples. This comparison showed that 92**7**  Additional file 7Differentially expressed genes between H- and L-JNK1 HCCs;  Click here for file

Paper: PMC2732591 (part 1 of 2)
